Paper: PMC6714327
Source: Rummagene, which extracts columns of genes from supplementary tables. Genes are given as human symbols even where the study used another organism, and not in the table's order.

Column: JIR2019-4726532.nxml--Oligonucleotide
Caption: reactions with RNA isolated from DLD-1 cells were performed using the oligonucleotides described in **Table 1**  Oligonucleotides used for the amplification of the different 3′-UTR sequencesIL-9IL-10IFN-γIL-5IL-13IL-2
Genes (5): IL2, IL10, IL13, IL5, IL9
